Source: Rummagene, which extracts columns of genes from supplementary tables. Genes are given as human symbols even where the study used another organism, and not in the table's order.

Genes (72): AHSG, ALDOA, ALDOC, AMBP, AMD1, APLP1, APLP2, APOA1, APOC2, APOL1, C1QB, CD99, CENPU, CHGB, CHIT1, CLSTN3, CPLX2, DDAH1, EFEMP1, EPHA7, FBLN1, FETUB, GSTO1, HBG2, HPRT1, IGF1R, IGFBP6, IMPA1, KNG1, LDHA, LDHB, LDLR, MANF, MAP1B, MAPT, MCAM, MIF, MMP2, MT3, NEFL, NEFM, NID2, NPTX1, NPTX2, NPTXR, OLR1, PARK7, PCLO, PCSK2, PEBP1, PGAM1, PPIA, PPIB, RTN4, SCG2, SCG3, SERPINA10, SLIT2, SMOC1, SMOC2, SMS, SPAG1, SPON1, STMN1, SYN1, THOP1, TREM2, TXNRD2, UCHL1, VGF, VIP, WFDC1
Column: diagnostics-11-01655.nxml--Uniprot_Human

Paper: PMC8467255
